Paper: PMC4181616
Source: Rummagene, which extracts columns of genes from supplementary tables. Genes are given as human symbols even where the study used another organism, and not in the table's order.

Column: 1747-1028-9-3.pdf-5-Unnamed_3
Genes (7): CDK1, CEP192, CETN2, GINS2, ROCK2, SASS6, SPICE1
